Source: Rummagene, which extracts columns of genes from supplementary tables. Genes are given as human symbols even where the study used another organism, and not in the table's order.

Genes (630): PPIP5K2, GPRASP3, SCMH1, FDFT1, SLC25A23, IL12A, EPB41L1, CFAP69, ARHGEF3, SBNO1, APH1A, ARHGEF39, GABPB2, ZNF561, RAD51AP1, JARID2, VDR, RUVBL2, CD46, TDP1, MICAL3, INO80E, NTNG1, TANGO2, MAGEA2B, NIT2, PPP6R3, RWDD3, FNDC4, NSMCE2, DRP2, CDH18, NIF3L1, GIGYF2, GNB1, CDC25C, CARHSP1, MDGA1, TRNT1, HEY1, MRPS28, ZNF438, DZIP1L, KIFC3, MAST2, ZNF706, RIN3, SLC43A3, PALB2, HIVEP3, ZNF223, ABHD17A, VPS33B, SAMD12, TBL1XR1, RAPGEF2, AMZ2, PHKA2, CEP83, ZNF419, FAM161A, GPR161, METTL6, MTERF4, ZMYM5, DECR2, MTMR2, TEAD3, ADCK1, ATP8A1, IRF3, ST3GAL3, PMM2, TATDN2, MAP2K7, SLC8B1, FAM111A, MEF2A, GGT1, SFXN2, SEC13, ANO6, RPS6KC1, ACBD5, PDLIM7, FOXN2, COMMD6, USP8, WDR27, PTPN13, ZNF254, SMARCA1, ACAD11, LRMDA, SH2D3A, CIT, MNMIP1, UBE2Q2, NSD2, TARDBP, FHOD3, GATAD2A, MAN1B1, SPG11, NAT1, NUP62, RIN2, CCDC188, RECQL, KIAA1549L, R3HDM2, PISD, RAP1A, TSGA10, CERS2, MYO15B, PSPH, ZCWPW2, ZEB1, CAPN7, FXR1, POLR2F, CEP164, CCDC125, PRMT7, ETV7, CNTNAP3B, COQ8B, MSL3, NADSYN1, LST1, DDX52, SREBF2, ELP2, NAA60, SCN9A, SETMAR, KLC1, SERGEF, ELMOD1, AMBRA1, NAE1, NLRP1, RABL2B, PLSCR1, ZBED3, RNF123, TSEN15, CCDC90B, ZNF7, E4F1, IKZF4, NSMCE1, SPG7, AKAP3, DOCK7, NPAS1, CTC1, ZNF611, YPEL5, POLR2D, CCDC62, PCNT, PRKAG2, GSS, ADAMTS6, RNF4, BCLAF3, TP53INP2, R3HDM1, PAFAH2, ACOX1, PMS2, CCNG1, E2F8, DTWD1, BBOF1, RHBDD1, LNPEP, ZNF827, SNAP23, ARHGEF10L, FOXN3, LTBP4, DHRS2, NUMA1, P4HB, ARHGAP9, ABCA6, WASF1, EGF, SLC2A9, OTUD3, SKP2, PXYLP1, FANCL, FAM185A, TMEM254, ZNF140, GPR155, CIAPIN1, CATSPER2, RABL6, TMEM41B, HDLBP, CPAMD8, FBXW4, INPP5J, SHF, GEMIN7, NBPF26, ZNF875, METTL16, CLEC2D, GPSM2, RIF1, TRPT1, N4BP2L2, IL32, TLR1, ZCCHC8, TBC1D1, TMEM106A, PIGG, BCL2L12, ANKRD10, EME2, METTL27, SPEN, SPOCD1, USP10, CHD1L, PAQR6, IKBKB, ABCD4, SEC16B, MTRF1, VWDE, RPL10A, SPATA20, MTHFD2L, DICER1, LIG1, NUCKS1, ZBTB7B, ST6GALNAC2, ZNF410, SAMD4A, FANK1, EXOC2, GARIN5A, MBD5, PAAF1, XRRA1, LBHD1, ANGEL2, COPS6, TSNAXIP1, WASHC1, ABI3BP, SPRED3, GINS1, INTS4, SLC35G1, P2RY6, ALG13, NDUFC1, SPMIP8, DYSF, WDR90, NEK11, SLCO1A2, CNOT7, BCL2L11, IGFLR1, CCNA1, FKBP1B, ZNF133, WDR91, NSUN2, TMEM267, ATG13, RNF167, KCTD9, RSKR, PACRGL, TMEM53, AGPAT1, CYP2C18, ZNF160, SETD9, DPAGT1, MRPL55, TPD52L1, PHB2, SBF1, ATXN2, PHOSPHO1, MOK, ZNF749, COX4I1, PFDN5, ARHGAP32, VPS13B, TBC1D12, MON2, HSF4, PUS1, DCTN4, CS, CELF1, SHKBP1, NUDT13, FAM120A, BIVM, RBSN, TRIM22, PRKN, ZNF546, EP400, TSNARE1, CREBZF, SENP7, PROSER3, ADAMTSL5, WDSUB1, TRIM16, MX1, SLU7, POLR1C, PGAP1, SAXO4, IFT88, APC, AXDND1, EMSY, NECAB3, DEMA1, KANK2, MINK1, DTX3, SNAP25, DHX30, TFIP11, ZNF211, ZNF75A, AP1G2, ZMYND8, ARIH2, LRRC4C, FAM193B, DISP1, POMT2, PLEKHB2, TOM1L1, ECT2, MDN1, PPM1N, HSPA12A, NCOA1, ROBO3, PGAP2, OGFOD3, OPRL1, CGRRF1, GSG1, CEP57L1, ZNF568, TMEM14B, ZNF620, SURF4, L3HYPDH, EPG5, JMJD7-PLA2G4B, TRPC1, BBIP1, TMEM126A, ZNF232, ALDH5A1, SLC27A5, TM7SF3, EEF1D, PPFIA4, EIF3I, NYAP1, RHOBTB1, ZNF514, FGF5, NFE2L2, PAPOLG, STYXL1, NBPF12, TRDMT1, PSME3IP1, SORBS2, SYNE1, ZNF618, LMCD1, CLIP1, SUCO, EFCAB12, IMMT, PTP4A2, TLCD3B, TRIM39, CGREF1, CCDC148, SKIC3, TMCO4, TNIK, DCAF8, HDAC10, PON2, RDM1, TMUB2, FGFR4, LIN37, RNF32, ACCS, FIGNL1, NBN, DGKB, CUL9, ADGRB2, PCK2, OSBPL7, SPHK2, HDAC2, TMEM126B, CTSB, DROSHA, TMEM230, CD151, KLRC2, TBCK, PLPP1, NINL, RPE, ZFYVE16, SEMA4G, BAX, MARK2, TMEM39B, ACSL3, MAPK6, TNC, CIB2, KIAA0586, SMYD5, BDP1, DNAAF3, GRB10, SPOP, KLHL24, OGT, CEP192, PLCH1, MPC1, MYO1B, BCORL1, LETMD1, CNKSR1, ZNF655, ZNF75D, CCDC88C, FUBP1, TFRC, EXOSC8, UBTF, TMEM147, FCSK, MRPL9, TEX264, ADGRA2, PSME2, CASP8, ZNF518A, NAPEPLD, SREK1IP1, RPL19, CEP162, DECR1, NOL8, MORC4, MORN3, HGS, EIF2A, L3MBTL1, AKT2, GLB1L3, AIG1, ELL2, KMT2A, STRN3, ARHGEF9, RTN2, CRTC1, BPHL, TMEM191B, XAGE1A, ZNF333, PTPDC1, LARS1, TBC1D10B, CCDC78, TTC12, HSP90B1, MGAT4B, DYNC2H1, RPP21, SLC35D4, RAB18, ABCC10, SLIT2, MSI2, HDAC11, ATG4D, SZT2, TASP1, ARAP3, ATXN3, CFAP119, MYPN, ACVR1, PLD3, NEK3, MAPKAP1, MECR, EHBP1L1, MESD, C2, MSRB3, PRR3, SLC17A7, CNOT2, CCDC136, MAGEA2, TSLIG1, TMEM8B, ACOX3, TMEM44, CKAP5, PWWP3A, CDC45, EPB41L5, ENOSF1, WBP1, KRIT1, TPM3, ATP1B3, LMO2, AURKA, IFI16, ERCC8, ZGRF1, GATD3, SMUG1, MTRR, OASL, ACLY, PHC1, MTA1, TMEM143, NDUFS2, BCAS3, RBCK1, PEAK1, TRIO, GBA1, UBE3A, UBAP2, CENPU, AKR1E2, KREMEN2, DNHD1, CCDC91, DNAJB4, MROH1, U2AF1L4, ZNF235, POLL, NAP1L4, CLPTM1L, PIDD1, DAG1, TUBD1, ACVR1B, BTBD19, AP4M1, ZBTB25, ZNF134, ODAD1, C14orf93, CCDC191, ZSCAN25, PDPK1, CCDC92, DMAC2L, NBPF1, IGFBP6, ZNF559, ZCCHC7, SLC44A1, CYBC1, FBXL12, CDK5RAP1, FAM131B, ICA1L, TMEM218, ANKMY1, CTBP2, ZNF248, CD40, KANSL1L, ARL13A, TTC23, SEPTIN2, ANAPC11, GPHRB, C2orf92, TUG1, IFITM1, RPP40, ZNF146, WIZ, NFATC3, SPTBN5, NAA16, SNX16, SPAG4
Column: ADVS-13-e05787-s013.xlsx-Supplementary_Table_6-gene_id; ADVS-13-e05787-s013.xlsx-Supplementary_Table_6-gene_name

Genes (1396): PPA1, SRCAP, ZNF516, NADSYN1, SLC11A2, ADGRF1, TLN2, MAP3K5, SOX15, GPR68, DNAAF5, NLRP3, TRPM6, SIX2, HRH4, BARHL2, ZNF490, TRPC1, TRAM1L1, IGFLR1, LRIG3, HECTD4, KRTAP5-11, VWA8, COL7A1, SRARP, RNF31, MYO15A, CEP135, OTOGL, GKN1, ZNF211, COQ9, CCDC136, VCAN, POLH, ARHGAP39, MICU1, GLG1, BRD4, SDK2, NRK, FANCD2, PSMG1, GCC2, ARID1B, GTPBP4, UQCR10, TTN, RB1, PDIA2, WEE1, ACSF2, LCE3E, SPATA31D4, MLLT6, PM20D1, CCDC138, ITGB6, DCHS1, ANK3, MLKL, RALGAPA2, PNMA5, NUDT11, GALK2, TAMM41, KIR2DL1, GUCY2C, USP29, UBA3, PRMT2IP, GRIN2A, LZTS2, TECTA, FAM227A, LMTK2, SLC22A23, LRP4, ZCCHC14, ITGA9, CENPF, SLC35E3, GRIK1, DNAH2, ERI2, SLK, DNAH7, ZNF124, COL6A3, SLC5A12, PRP4K, TPST2, ZNF594, GRIN2C, SLC35B4, ROBO1, APCS, USHBP1, SLC8A3, PIGZ, TMEM132C, TCF21, SYK, ATP2B4, CEP85L, ESX1, ATRX, KLHL40, EMILIN1, SPO11, MAPKBP1, SLC25A27, C8orf76, FMN2, TNS2, ELFN2, FUCA2, TNFRSF25, TRIM3, OGDHL, ITLN1, IKBKB, ENPEP, POSTN, SLFN12, MUC16, CCM2L, ADGRG4, DHX34, TGM3, OR6T1, ZFYVE26, VEGFD, OR8K5, LGALS2, MTARC1, TAF1, TUBGCP6, SLC35F4, AMER2, CCNT1, SLC24A3, WDR81, RASGRF1, PLCG1, TRPM7, ZNF318, SERPINB1, EPB41, H2BC9, ZBTB17, KRT86, SSR2, HERC1, PCNX1, SHOC1, FLNA, FLACC1, ZNF432, LSS, CLCN1, TPI1, PHLPP2, ATP8A2, SRRT, CCL4L1, HABP2, CENPI, ADGRB3, TIGD7, HSD11B1, FMOD, UGT2B10, SLC39A13, FLOT1, MIB1, ELF2, MICAL1, NALCN, SH2D3A, MAPKAPK3, LDHB, ELAPOR2, GAPT, PKHD1L1, SEC23B, ARFGEF2, RPRD1A, CD40, METAP1D, SBNO1, HOOK3, STX4, MYBPC3, MAP2K1, PCDH15, LRP2, AHRR, ATP7A, GCNT4, STK31, AP1M2, CLSTN3, ANKHD1, TLE6, SLC6A18, TMEM63A, ALPK2, FMNL3, WDHD1, FOXO3, FAM107B, PAX9, DNAH8, SPOPL, PRSS35, ALPK3, RAPGEF3, RAPGEF2, CES5A, PLXNA4, GNPAT, RYR1, CRYAA, POFUT1, NCF4, SCN3A, NEUROD6, CNTN5, DRC1, NEK3, MTCL3, MS4A8, SULF1, SURF1, GOT1L1, ZNF608, STEAP4, CHST6, HLA-G, BAZ1B, STK11IP, TNRC6B, SERPINE2, HEATR1, RTN4, ZNF852, TMEM18, PDZD2, FGFR3, PHF3, GLI2, ZNF333, CLCN3, MAML3, FAM217B, DOCK6, GLYATL3, GPR19, NRXN3, ELF5, ETNK1, AKAP6, PEAR1, SPMIP7, ADGRA2, PRDM2, HNRNPCL1, MAP9, NUDCD3, KCNJ15, NTF3, CRISPLD1, DOCK10, DPP10, CAMSAP2, CACNA1B, MECOM, PDE4DIP, OTOG, COL14A1, CLOCK, ITPR2, ARHGAP11A, EPHA10, TJP1, PKDREJ, HOXD4, NR1H2, CREB3L2, RGP1, ALCAM, CEP290, PIK3CA, ZNF25, RSAD2, MAPK6, BRME1, SLC29A3, SLC22A10, TUT4, RIPK1, OR6C65, ENTPD8, SLC29A1, DDR2, SLC35G4, RBPJ, GTF3C3, ERBIN, CYP3A4, RHPN2, ADISSP, KIF26B, ADAM7, MCF2L2, XIRP1, SOWAHB, CENPU, KIAA0319, DOCK4, CLCN2, SCN10A, ZNF563, GGA1, KPNA3, UBE2I, CNTRL, MTNR1B, RRP1B, G3BP2, DUOX1, SLC25A30, RECQL4, BRCA2, ADGRF4, OR12D3, ANKHD1-EIF4EBP3, PSPC1, SYT11, TRHDE, SMARCAL1, OR8I2, NCOA3, HES1, OC90, ADNP2, FRA10AC1, PCDHGC3, AMER3, SPDYC, CC2D1B, NOTO, FLI1, SHC1, MED22, GTPBP2, GSTCD, MORC2, KIR3DL3, OR2F2, LGALS4, BLTP2, CCZ1B, IGHMBP2, BSPRY, UPRT, B4GALT3, RASAL2, GLIS3, NFKB1, C3orf18, PEX16, RPIA, ADAM17, GDNF, SNRNP200, NFATC2, PTPRC, TMEM74, PSME4, KNL1, MUC2, PTPRD, PDGFRB, RHEX, PTPRF, TMEM120B, HYOU1, ZNF99, KIF18A, EXOC5, GAD1, LILRB1, AVL9, CPAMD8, FBXL5, FAT1, OSR2, TBC1D21, ABCB4, RBM46, CSNK1D, CDK11B, BRS3, CCDC33, SEMA6C, UBR2, JUP, SMG6, ZNF227, MLPH, OCLN, MCTP2, CCDC66, ZNF350, MDN1, DNAI4, NYAP1, TJP2, SBF1, LRRC55, NFASC, C8orf74, TRPC7, PHACTR4, ZNF202, CGB1, RAB4A, ADGRB2, MSH6, PCDHGB1, CEP43, NSMCE2, BRIP1, TRMT6, ZFHX2, NUCB2, CAMKK2, AIFM3, MICAL2, TRAPPC10, ERBB4, NFIA, HLA-C, OR10H1, LRRK2, LAMA4, DCAF13, WDR17, GRWD1, ADAR, HEPHL1, CLMN, RBM27, CAPN15, RRM1, SLC34A1, BCAP29, SLC7A13, OTOL1, EMB, SLC13A4, PHF21A, WWC2, NLRP1, TREML1, BBS4, ANAPC2, HECTD1, ZNF547, GJA8, RTCA, ARAP3, HIPK1, QRSL1, STK24, FZD1, DLD, PPARGC1A, COL19A1, PRAMEF7, FBXO40, ZNF721, SAXO4, CCDC137, RNF149, ATAD2, PIK3R2, BIRC7, NDUFA2, RANBP17, RYR3, UTP4, C19orf47, CTBP2, HNF1A, GCM2, NAA25, PTK7, FGD2, OR2AG1, ATP2C2, LEF1, HAPLN3, RAC2, POU5F1B, SLU7, REN, NOS1AP, RASAL1, MTBP, AHNAK, DIDO1, NUDCD1, LIPM, DTNA, NDUFA5, KMT2C, ASTN1, NXT1, CARMIL3, TERF1, MAGEE2, TFAP2A, ANAPC5, ZNF536, GRAMD4, DLX6, DYRK1A, VEGFC, SLC6A20, PLCB1, PSG5, DYNC1LI2, NGFR, CHD1, XDH, ZNF607, ELOVL2, SPAST, HIVEP3, DSP, RHD, PCDH10, ADCK5, DOCK9, IL1R2, TMOD1, KANK4, CARD14, HM13, AGER, PTPN13, ROBO2, MKI67, EPS15, SNCAIP, MUC12, LDHA, LARS2, PRDM4, MEF2A, KAT6B, SCP2, TP53, ABL2, VPS13B, TSHR, FHOD1, NOTCH2, LRRC8C, PRPS1L1, PYROXD2, SLC43A1, ZNF35, ZNF423, COA1, EPS15L1, MYO3A, ST6GAL2, UBAC1, SOX9, FOXP4, MAF, ZNF91, NDST3, PDCD11, SH2B2, SMAD2, HCN3, KIR3DL2, SEMA4G, PLEKHS1, DNAAF2, APOBEC3B, RP1, INO80, FHOD3, LRP2BP, AAK1, NADK, BCAR1, RAPH1, GABRA6, CDRT4, SPATA31D1, CDH4, EPHB6, PER2, SUSD3, ABCA10, STKLD1, SLC8A2, PPFIA3, OR52N4, ARAP1, FASTKD3, MAP3K4, SORL1, PHF19, PTPN12, CUBN, TNPO3, OR51F1, TRAF7, SZRD1, CNTNAP3, SIGLEC1, CASP4, EDEM1, IGSF21, LRRC74A, TMEM62, ABCA9, C1QTNF9, EXOSC3, KRT76, HEPH, ARHGEF10, OR10A7, MN1, EDRF1, FCGRT, EIF3M, GUSB, CTDP1, UBXN8, ATP12A, CEP126, RRP8, ALDH7A1, ZNF860, SURF6, DENND4C, MEGF8, LRRIQ1, PRKDC, MYH7, TCEAL5, SEMA5B, LPIN2, ITPR1, NF2, LSM11, RGL1, SUPT3H, FAM227B, PLEKHG2, ADAMTS5, SLC22A9, PCDHGC4, DGKG, DYNC1H1, ZNF519, MAN2A2, TCF4, OR2T33, SORBS3, PABIR3, PIGN, NUFIP2, SPATS2, POLR3D, ARHGAP21, RIOK1, EPHA6, ABLIM1, ZNF438, SLC18A2, CENPE, RUSC2, STAT1, RIMS2, TFPI2, MED14, NUTM2D, SPTA1, WDR38, CYLD, PCLO, LRBA, CYBRD1, PRDX5, TRIM42, PTBP3, POP1, PKD1L1, TRIO, ALOX5, BMP4, SLC6A3, BRCA1, CSNK2A1, TNXB, MAP7D1, TET1, TPM4, RPL10A, ERP27, PLD2, ZBTB2, NUP214, CPT1B, WNK1, VAC14, THBS3, CSPP1, TUBA8, ARL6IP5, ATN1, FBXO6, MAU2, CACNA1C, MMP1, CD46, TMEM39A, DCC, CDHR1, ARID5B, MAP3K9, VCF2, PDGFRA, PXDC1, TRIM36, USH1C, HSPA4, CNTNAP3B, PPP1R15A, UCP2, MYO5C, LRP6, HAUS8, NRP2, COL4A5, DNAH17, COX18, RHBDF1, PGPEP1L, DDC, PCDHGA1, KRTAP21-1, TSPAN1, INTS4, DGKI, PAX3, LAMB4, MDGA1, SMOX, SLC34A2, FGFR2, CACNB2, HYDIN, BIRC6, POLR3E, PMS2, PPL, PCDHB4, NPR1, TFPT, PPP1R12C, MASP1, TIFA, DUOX2, FMR1NB, CHRM2, PTGER2, ZSCAN5C, RTTN, UBE2M, ANKLE2, AKAP12, FGFR1, LIN7A, OTOF, MSI2, SPNS3, HOXD10, PTPN6, NUTM2G, CAV3, EML5, MC4R, AKNA, ATP13A1, RBBP5, CDH20, PNMT, VARS1, NBEA, PTPRH, MTMR11, PRKCZ, SLC4A8, SH3TC2, PPME1, KCNQ3, OVGP1, DCLK3, LAMA3, ADCY8, CNOT11, TMEM212, TSC2, RNF8, SUSD4, PCDHB14, CDC42EP2, FBXO46, CHI3L1, UROC1, TIAM1, TNKS2, MAGI1, SLIT1, OR1G1, LPP, SLC6A5, NLRC5, DHX32, MSI1, PPP1R16B, FCRLA, FOXA3, SMC3, CHD6, GMDS, FBXO39, ANKS3, RFX4, BCR, ZNF141, TTBK1, PHF12, SLC6A7, CFHR5, NOP9, CFAP43, HDAC4, EPHA8, DNASE1L3, AVIL, PLCD3, PGR, MAP10, HOOK2, TMEM100, DVL1, TSPAN4, FRMD4A, ARHGEF6, PUM1, GLP2R, CNOT10, SERPINA12, SLITRK3, DYSF, CHST8, CCDC7, ATP8B4, FLT1, CELSR2, GCNT2, CROCC, ABCA8, CACNA1I, LANCL2, CPLANE1, NEB, PPP1R36, ABCA7, SMC2, ZFYVE9, GABRP, NOX5, PIK3C2A, GPR157, SPINK5, MYOCD, ZC3H6, CLPTM1L, PHKB, OR2S2, TP63, EMC9, ATXN3, ZBTB41, CDK15, TMEM184A, CREBBP, UQCC1, ARL11, TENM1, RPS6KB1, PRDM9, ANK1, CLASP1, TLE1, MYLK, ADGRF5, PPM1G, PCDHB5, CHD7, CDYL2, MIA2, ZNF257, ZSCAN2, FOXP1, SVEP1, EIF5, TCF12, TNIK, PCDHA11, NAA16, TSSK3, SMCO2, SHC3, TOP1, SYT17, ZFP69B, A1BG, TEC, CCDC30, RRN3, NKAPD1, MROH7, SFRP5, RUNX2, ATRNL1, KIF1C, TG, FAM133B, EDN1, RP1L1, AP3D1, CDHR5, C8orf34, STAB1, HOOK1, PLAG1, BRWD3, PIK3C2G, CDSN, EXOC2, NRCAM, DDX3X, DNAH6, DNAH9, CELA1, COMMD7, ALDH16A1, ABCA3, MAOA, TYK2, PIGT, KIAA1671, STAG3, KRT33A, ARB2A, PPFIBP1, EXOC7, ANKK1, NTNG2, MLYCD, EN2, TRPS1, RNF44, CEP104, NOS1, AQP8, RGMA, PAPPA2, TOR1AIP1, ZNF831, NPR2, HYCC1, PHLDB2, CARD10, COLEC12, CLTCL1, TMPPE, CAMK1G, CCDC171, TESK1, SI, FAF1, ACO2, MACC1, ABTB1, NXPE4, KAT7, CES2, UBXN11, TBKBP1, LAMB2, TSPAN33, LTK, ANKEF1, MACF1, SIM1, ALS2, GABRA2, TRIM24, DIP2C, FBXL16, HEATR5B, ADAMTS12, DACH1, ADAM28, RPGRIP1, PIK3C2B, TXNDC15, KAT6A, SRGAP2, GPATCH2, RNGTT, ACOXL, SLC60A1, NUP98, HSP90B1, JAKMIP3, CLVS2, EEA1, TMPRSS11E, COL11A1, LOXL3, FAM110B, NUDT4, ZNF569, RIPPLY3, CAPN11, LILRB3, GDPD2, ADNP, TRIB1, INPP5E, RNF40, EP400, SAMTOR, ZNF487, AGPS, FAM171A1, RBM19, PUS7, ADSS2, CDC42BPA, ZNF792, CISH, TRIP11, SLC22A8, USP34, PODXL, FZD8, CIDEB, PER1, BRD2, PARP12, FHAD1, OR9Q2, ZKSCAN5, MAK, SETD2, OSTC, KLHL28, TYRO3, CD226, BAX, CHIA, NSUN6, GOLGB1, UGT2B11, ADAMTSL3, FDX1, FSHR, SYNE1, AMN1, ZNF277, OR2A1, MAP2K6, PEX1, ROS1, PREX2, PRKD3, ZNF292, TEKT4, PGBD3, MAP1B, DPAGT1, OR5A2, CCDC40, HIPK4, PRKAA1, CACNG5, NLRP6, ABHD17A, EIF2B5, HLA-A, EPRS1, ZNF334, MAP3K14, MAP1A, VAV3, ZNF692, DRC11, DNAJA3, RADX, LILRA1, SEC24D, PRSS12, TECPR2, NPHP4, UNC13C, PLAC8L1, MYO19, FUT1, SPINT1, EEF2K, STX12, PFKFB2, NDUFS3, PCDHA2, PNCK, SHANK2, OR5AN1, FCRL2, SIX4, PORCN, TOGARAM1, PLB1, EIF4A1, TLK1, KLK7, LAMA1, SETD1B, ADAMTS18, MRM2, ATF2, ZKSCAN2, SMARCA4, SUN1, ATP10A, WDR48, RANBP3, ARSH, CSF1R, SLC12A4, FBLN5, NEFH, MYH1, OVCH2, SPEG, FOXR2, VCAM1, TKFC, PANX2, ACACA, RXYLT1, HDX, REM1, LOXL2, COL4A2, NET1, ALAS2, PPP1R3A, EDNRA, WDFY4, STXBP1, ANK2, ZNF148, PCNT, APOL2, OSBPL11, MAP3K1, LINS1, ETV1, TGM1, SCUBE1, ITGAM, PTEN, KY, ABCB10, TMEM123, USH2A, PBRM1, GOLGA2, ZNF737, PERM1, CREB1, OXNAD1, TGFB2, ILK, CFAP47, MTCL1, GORASP2, CRACD, DUSP12, INPP4B, ADAM32, DMBX1, NCAM1, STPG1, CATSPERB, MOGAT1, OPHN1, CACNA1F, PCDHA6, CD101, SEMA3A, SUFU, ESPN, DDX42, CUL7, OR2J2, FKTN, TMEM270, CCDC14, EIF4E, SLC9B1, UBL7, APBB1, MFHAS1, CARD9, GALC, LILRA6, SOX13, FOCAD, ZNF486, PIK3R4, ANKRD13B, SLC12A9, PPP2R3A, CSTF2T, MTRR, KCNN3, MIMS1, APOBEC3F, POU6F2, MSH3, TRIM33, ZNF266, ZNF729, IL27RA, EMILIN2, DNAJB1, POU2F1, HAUS5, STON2, KRT1, HIF1A, CPSF3, SEMA5A, PDZD7, MMP8, DNAJC21, OR8D2, PMP22, NACAD, BACH2, NLGN4X, ZNF75A, FRMPD3, PCM1, PML, ZMYM6, OR5T3, SERTAD4, ZNF717, ERICH3, AMPD3, KCNU1, PDE11A, PDAP1, SGMS1, CD160, CNTN6, MYO16, RPS6KA5, TET2, SYT3, ZBTB3, SPPL2C, GFRAL, PON1, GPD2, ABCC9, ITIH3, NWD2, DST, PLEKHM2, RCE1, CSN2, MAPK14, PGM5, RARB, IPMK, KCND2, FLG, MYT1L, MAMDC4, PCNX4, WBP4, FN1, CEMIP, GCC1, DRC7, TRAF3IP3, DHX9, MAP3K6, NDUFAF7, TXNDC11, KCTD14, ARHGEF5, IKBKE, ASAP1, STARD9, TP53BP1, OR8H3, OR5P2, OTOA, ADGRG3, SCN5A, OR2M4, SLC7A8, ASPH, ALPK1, NOVA1, PCK2, AKAP9, ZNF610, ANKRD30A, CLCA2, SECISBP2L, PDE3B, FNDC3B, ENPP5, COQ8A, MTUS2, CCDC18, BEND7, DNHD1, MKNK2, FGF14, PIP5KL1, JHY, DAW1, FBXL6, SGK3, GALM, PLEK, TSN, GGA3, MUC3B, MUC3A, PCDH19, PYGM, P2RX7, CA14, LETM2, NEK10, PCDHA5, SCGB1C1, MAST1, WDSUB1, MUC6, UCP3, NDST2, ADAMTS19, MICALL2, SERPINA1, ADPRHL1, PRKG1, GRIA3, ADAM30, STRADB, DBN1
Column: ADVS-13-e05787-s012.xlsx-Supplementary_Table_7-HGNC

Genes (16): HINFP, NFRKB, MUTYH, ATXN3, INO80B, CDK9, SMG1, KAT5, MLH3, SMC1A, BOD1L1, UPF1, MAD2L2, UBR5, SMARCA5, SSRP1
Column: ADVS-13-e05787-s001.xlsx-PDX-TNBC-1-patient_information

Genes (195): ZNF668, CHRNA4, UPF1, HUS1, ERCC1, EMSY, ALKBH3, PMS2, PAGR1, TRIP12, MEIOC, RAD9A, NME3, CGAS, TRIM28, RUVBL1, PDS5A, MSH4, MUTYH, RUVBL2, FBH1, RNF113A, CDK2, USP28, NBN, ERCC2, MCRS1, USP45, RAD50, MLH3, EEPD1, RBBP8, ABL1, CHEK1, TENT4A, EXOSC10, TP53, WRN, RAD54L, DOT1L, EYA4, SIRT7, SETD2, ATXN3, DDX1, HPF1, SETX, KIF22, PARP1, PELI1, PIAS4, RPS3, VCP, PDS5B, SIRT6, SMCHD1, BARD1, XRCC1, GGN, TP73, TAOK1, FBXW7, HELB, TTF2, NEIL3, POLH, FOXM1, EYA2, POLG, POLN, DTX3L, USP47, CNOT12, CHD1L, TOPBP1, RECQL5, RRM1, CINP, JMY, TIMELESS, RFC4, RFC1, FANCA, XPC, PARP2, ZRANB3, PARP4, KAT7, UFL1, FEN1, RNF8, EPC2, HUS1B, UBE2T, PARPBP, MEN1, ATR, EYA1, ACTR8, REC8, MUS81, MNAT1, SUPT16H, PRMT6, NSD2, HINFP, ERCC6, ATRX, HDAC10, ATM, DDX11, POLI, SHPRH, ETAA1, NONO, ACTL6A, BOD1L1, SMC3, CETN2, DMAP1, KAT5, BRCA2, NEIL1, TEX15, USP3, ESCO2, RECQL4, RRM2B, CLSPN, APEX2, USP44, SLX4, RAD52, PSME4, CDC5L, NOP53, HUWE1, HDGFL2, KMT5C, MMS19, CSNK2A3, SMC1A, FBXO6, DYRK1B, RIF1, EXOSC3, H2AX, HMGA2, INO80D, CEP164, MPND, UVRAG, POLA1, BACH1, UBE2D3, CDK9, EXD2, LIG1, MPG, PMS1, EXO1, RAD23A, TDP2, NFRKB, HERC2, PRKDC, ZGRF1, TTC5, PIF1, ASF1A, FANCL, XRCC3, ADPRS, SLC30A9, SMG1, MTA1, BRIP1, FMR1, ABRAXAS1, TAOK3, CHAF1A, PPP5C, ERCC3, POLQ, MSH3, PARP9, TDG, SMARCA5, BRCC3, PAXIP1, MRNIP, RTEL1, EXOSC5, HLTF, CHEK2
Column: ADVS-13-e05787-s001.xlsx-PDX-TNBC-2-Patient_number

Genes (193): UBE2D3, EMSY, ACTL6A, RFC1, DDX1, CGAS, EME2, KMT5B, UPF1, JMY, ATXN3, CDK2, FBXW7, ACTR8, POLG, MACROH2A1, TDG, XPC, EXOSC3, KIF22, CHRNA4, PARP9, NOP53, BRIP1, NONO, SHPRH, EXO1, FMR1, XRCC1, FEN1, PRMT6, FANCA, SHLD1, ALKBH3, HINFP, SMARCAL1, MCRS1, HUS1, TP73, RPA1, ERCC1, EPC2, ERCC6, RAD50, MPND, ATRX, TP53, WRN, TEX15, MBD4, XRCC5, CEP164, LIG4, PPP5C, DTX3L, EYA1, TOP3B, ERCC3, DDX11, EYA4, PARP1, POLL, EXD2, CDC5L, TAOK3, PARP4, BLM, KAT7, HUS1B, PIF1, RECQL5, RTEL1, EID3, POLD1, RPA4, PARPBP, RAD51D, APEX1, SMARCA5, ATR, HLTF, PMS2, UIMC1, TTF2, CINP, RNF8, INO80D, ETAA1, PLK1, TRIP12, RRM2B, H2AX, PMS1, TOPBP1, RNF169, NEIL3, ZGRF1, PDS5A, CNOT12, RUVBL2, ADPRS, PAGR1, EXOSC5, NEIL1, ABRAXAS1, POLN, TIMELESS, POLA1, SMC3, CHD1L, RECQL, XRCC4, EEPD1, RRM1, LIG1, MMS19, MSH4, EYA2, SETX, PWWP3A, EP400, GGN, RAD21, PELI1, GTF2H3, DOT1L, BOD1L1, TDP2, UVRAG, SIRT7, HDAC10, MUTYH, BACH1, EXOSC10, SIRT6, USP28, HMGA2, MEN1, SHLD2, PARP2, POLQ, MUS81, POLD3, UBE2T, FOXM1, RAD23A, ASF1A, RNF113A, LIG3, PIAS4, SETD2, USP45, USP47, CLSPN, TTC5, HMGA1, CETN2, NSD2, USP44, ZNF668, CHAF1A, NME3, ERCC2, DYRK1B, RAD54L, SUPT16H, SMG1, USP51, BRCA2, REC8, POLI, SMC1A, CSNK2A3, SLC30A9, INO80, CSNK2A2, MSH3, BARD1, RECQL4, FANCL, RFC3, CHEK1, RFC4, TAOK1, VCP, MLH3, UBR5, TENT4A, HUWE1, DMAP1, ABL1, MTA1, SMCHD1
Column: ADVS-13-e05787-s001.xlsx-PDX-TNBC-3-Patient_number

Genes (5): IFNA1, GAPDH, STAT1, IFNG, IRF9
Column: ADVS-13-e05787-s014.xlsx-Supplementary_Table_11-Gene_name

Paper: PMC12866763
